Paper: PMC7189424
Gene lists read by software from the paper's tables and supplementary files (Rummagene). Names were converted to human gene symbols, whatever the organism studied; row order is not kept.

Column: 978-3-319-57386-1_Chapter_6.nxml--Antibody
Caption: tumors. The differential immunophenotypes for the most common metastatic carcinomas are summarized in Table **6.7**  Typical immunophenotypes of the common metastatic carcinomasCK7CK20TTF1PAX8GATA3ERSATB2NKX3.1Thyroglobulinp63CK5/6
Genes (6): KRT7, TTF1, GATA3, NKX3-1, SATB2, PAX8
